Paper: PMC8353846
Gene lists read by software from the paper's tables and supplementary files (Rummagene). Names were converted to human gene symbols, whatever the organism studied; row order is not kept.

Column: v1.xml-Table_4-Gene
Genes (6): AKAP11, MBL2, MEPE, SLC25A13, STARD3NL, TNFRSF11A
